Paper: PMC11900913
Gene lists read by software from the paper's tables and supplementary files (Rummagene). Names were converted to human gene symbols, whatever the organism studied; row order is not kept.

Column: jcm-14-01496.nxml-Table_1-Gene
Genes (7): DKC1 NHP2 NOP10 PARN RTEL1 TERT TINF2
